Source: Rummagene, which extracts columns of genes from supplementary tables. Genes are given as human symbols even where the study used another organism, and not in the table's order.

Genes (6): IL10, IL17A, IL18, IL1B, IL40, IL6
Column: 12967_2025_Article_6430.nxml-Table_2-Cytokines

Paper: PMC11984237
